Source: Rummagene, which extracts columns of genes from supplementary tables. Genes are given as human symbols even where the study used another organism, and not in the table's order.

Genes (12): EIF2AK2, RPS11, DHX58, CDC20, PLK2, USP18, RPS12, CDK1, RPS16, RPL4, CDCA8, RSAD2
Column: main.nxml-Table_1-Target

Genes (10): FOXM1, SP100, BATF2, IRF7, STAT1, MYBL2, CENPA, HMGA1, STAT2, BATF3
Column: main.nxml-Table_4-TF

Genes (19): RSL1D1, PDCD11, MCC, RSAD2, CMPK2, IFIH1, STAT1, BRIX1, USP18, DDX60, BMS1, PARP9, TRIM25, OASL, DHX58, NMD3, EIF2AK2, MX1, IRF7
Column: mmc1.docx-2-Rank_methods_in_CytoHubba

Genes (18): EPSTI1, USP18, RSAD2, PARP9, OASL, IFIH1, RRP9, EIF2AK2, CMPK2, HELZ2, MX1, PDCD11, ZNFX1, DDX60, TRIM25, RSL1D1, DHX58, BMS1
Column: mmc1.docx-2-Rank_methods_in_CytoHubba_1

Genes (17): RSAD2, CMPK2, USP18, OASL, EPSTI1, IRF7, HELZ2, PDCD11, DHX58, TRIM25, ZNFX1, IFIH1, EIF2AK2, STAT1, PARP9, DDX60, MX1
Column: mmc1.docx-2-Rank_methods_in_CytoHubba_2

Genes (18): USP18, OASL, RNF213, EPSTI1, RSAD2, RSL1D1, IFIH1, BMS1, EIF2AK2, MX1, PDCD11, PARP9, HELZ2, CMPK2, DHX58, DDX60, ZNFX1, NMD3
Column: mmc1.docx-2-Rank_methods_in_CytoHubba_3

Genes (17): EIF2AK2, DDX60, RNF213, PDCD11, OASL, HELZ2, IRF7, MX1, USP18, BMS1, DHX58, RSAD2, ZNFX1, PARP9, CMPK2, IFIH1, CUL3
Column: mmc1.docx-2-Rank_methods_in_CytoHubba_4

Genes (21): RPL21, RPL11, RPS5, MCC, RPL31, RPL24, RPS16, RPL35A, RPS12, RPS3A, RPL4, RPS11, RPL27, RPL14, RPS28, RPL6, RPL34, RPS15, RPL13, RPL15, RPL5
Column: mmc1.docx-3-Rank_methods_in_CytoHubba

Genes (19): RPL23, RPS5, RPL4, RPL9, RPS3, SNU13, RPS13, IMP3, RPSA, RPS12, RPS6, CDK1, RPS16, RPS2, RPLP0, RPL7A, RPL26, RPS11, RPL8
Column: mmc1.docx-3-Rank_methods_in_CytoHubba_1

Genes (18): RPSA, RPS13, RPL4, RPS16, RPS11, RPS2, RPL26, RPL8, RPS3, SNU13, RPS5, RPS24, RPS12, MTREX, RPS23, RPS6, RPLP0, RPL7A
Column: mmc1.docx-3-Rank_methods_in_CytoHubba_2

Genes (19): RPSA, IMP3, RPL26, RPS6, RPL7A, CDK1, RPS2, RPS3, RPS3A, RPS12, RPS5, RPS13, RPL4, RPS11, RPLP0, RPL23, RPL8, RPS16, SNU13
Column: mmc1.docx-3-Rank_methods_in_CytoHubba_3

Genes (18): CDK1, CDCA8, RPL26, RPL4, SNU13, RPL8, RPLP0, RPS2, RPS5, RPS12, RPS3, RPL23, IMP3, ITSN2, RPS16, RPSA, RPS11, PLK1
Column: mmc1.docx-3-Rank_methods_in_CytoHubba_4

Genes (20): KIF2C, DLGAP5, CDCA8, PLK1, CDK1, ATP6V1E1, ATP6V1D, NEK2, CDC45, CDC20, KIF18A, ATP6V0D1, ATP6V0C, SKA1, TTK, ATP6V1G3, PLK2, TCIRG1, BUB1B, MCC
Column: mmc1.docx-4-Rank_methods_in_CytoHubba

Genes (18): GPI, CDC20, PLK2, CDCA8, MRPL2, BUB1B, PLK1, EXO1, SKP1, SOD2, CDK1, SEC61A1, RPS20, SEC13, POLR2C, ALDH18A1, MARS1, PDCD11
Column: mmc1.docx-4-Rank_methods_in_CytoHubba_1

Genes (17): MARS1, POLR2C, SKP1, SEC61A1, RPS20, ARL6IP1, CDC20, SOD2, BUB1B, ALDH18A1, PDCD11, PLK2, CDCA8, PLK1, MRPL2, SEC13, CDK1
Column: mmc1.docx-4-Rank_methods_in_CytoHubba_2

Genes (17): CDCA8, RPS20, CDC20, SKP1, SEC13, MARS1, SOD2, CDK1, POLR2C, BUB1B, PLK2, GPI, SEC61A1, PLK1, ALDH18A1, PDCD11, MRPL2
Column: mmc1.docx-4-Rank_methods_in_CytoHubba_3

Genes (16): CDC20, SOD2, SEC13, CDCA8, MRPL2, PLK1, PLK2, CDK1, ALDH18A1, ARL6IP1, MARS1, SKP1, SEC61A1, RPS20, BUB1B, POLR2C
Column: mmc1.docx-4-Rank_methods_in_CytoHubba_4

Paper: PMC11070914
